Paper: PMC12341126
Gene lists read by software from the paper's tables and supplementary files (Rummagene). Names were converted to human gene symbols, whatever the organism studied; row order is not kept.

Column: 41065_2025_503_MOESM1_ESM.docx-0-Genes; 41065_2025_503_MOESM1_ESM.docx-1-Genes
Genes (12): AGER, CAMK2B, CSF3, GADD45B, KLF4, OLR1, PRKAG3, RAMP3, RASAL1, SALL4, WIF1, WNT10A

Column: 41065_2025_503_MOESM1_ESM.docx-2-Entity_1
Genes (26): ADAMTS8, AGER, ALPP, CSF3, CSF3R, FCN3, FOSB, GPRC5A, IL33R, IL6, KLF4, MS4A15, MSR1, NAPSA, RAMP3, RASAL1, RGCC, SFTA2, SFTPB, SFTPC, SFTPD, SLC34A2, SLC6A4, TREM1, VSIG4, WIF1

Column: 41065_2025_503_MOESM1_ESM.docx-2-Entity_2
Genes (27): AGER, ALPP, CSF3, CSF3R, FCN3, GADD45B, GPRC5A, IL33R, IL6, KLF4, MS4A15, MSR1, NAPSA, OLR1, RAMP3, RGCC, SALL4, SFTA2, SFTPB, SFTPC, SFTPD, SLC34A2, SLC6A4, TREM1, VSIG4, WIF1, WNT10A

Column: 41065_2025_503_MOESM1_ESM.docx-4-Genes
Genes (6): AGER, CAMK2B, CSF3, KLF4, PRKAG3, RAMP3
